Paper: PMC4164776
Gene lists read by software from the paper's tables and supplementary files (Rummagene). Names were converted to human gene symbols, whatever the organism studied; row order is not kept.

Column: ncomms5835-s5.xlsx-Known_small_variants-Supplementary_Data_4_Mutations_in_known_Ashkenazi_disease_genes
Caption: Supplementary Data 4A list of known disease mutations in Ashkenazi Jews and their frequencies in our panel. The dataset also includes a list of previously unknown mutations in the disease genes and their counts by gene and functional category
Genes (42): ABCC8 ACADS APC ASPA BCKDHB BLM BRCA1 BRCA2 CCM2 CFTR CLRN1 CYP21A2 DCXR DHDDS DLD ELP1 F11 FANCC FKTN G6PC1 GBA1 GJB2 GJB6 HEXA HFE HOGA1 HPS3 LCA5 LDLR LOXHD1 LRRK2 MCOLN1 MEFV MPL MSH2 MSH6 MTTP NDUFAF5 PHGDH SMPD1 TMEM216 TOR1A

Column: ncomms5835-s5.xlsx-Known_long_structural_variants-Unnamed_3
Genes (5): GALT HBA2 MAK MCOLN1 NEB

Column: ncomms5835-s5.xlsx-Discovered_variants_summary-Supplementary_Data_4_Mutations_in_known_Ashkenazi_disease_genes; ncomms5835-s5.xlsx-Gene_length_vs_variant_count-Supplementary_Data_4_Mutations_in_known_Ashkenazi_disease_genes
Genes (46): ABCC8 ACADS APC ASPA BCKDHB BLM BRCA1 BRCA2 CCM2 CFTR CLRN1 DCXR DHDDS DLD ELP1 F11 FAM161A FANCC FKTN GALT GBA1 GJB2 GJB6 HBA2 HEXA HFE HOGA1 HPS3 LCA5 LDLR LOXHD1 LRRK2 MAK MCOLN1 MEFV MPL MSH2 MSH6 MTTP NDUFAF5 NEB PCDH15 PHGDH SMPD1 TMEM216 TOR1A

Column: ncomms5835-s5.xlsx-Discovered_variants_summary-Unnamed_8
Genes (43): ABCC8 APC ASPA BCKDHB BLM BRCA1 BRCA2 CCM2 CFTR CLRN1 DCXR DHDDS DLD ELP1 F11 FAM161A FANCC FKTN GALT GJB6 HBA2 HEXA HFE HOGA1 HPS3 LCA5 LDLR LOXHD1 LRRK2 MAK MCOLN1 MEFV MPL MSH2 MSH6 MTTP NDUFAF5 NEB PCDH15 PHGDH SMPD1 TMEM216 TOR1A
